Paper: PMC4239114
Source: Rummagene, which extracts columns of genes from supplementary tables. Genes are given as human symbols even where the study used another organism, and not in the table's order.

Column: ppat.1004522.s012.docx-0-Zinc_fingers
Caption: C2H2, RING, RBCC/TRIM, FOG, PHD, as well as all the 13 NZF C4 fingers (**Table S2**)  Summary of zinc finger (ZF) substrates profiling for NleE. A survey of Zinc Finger-containing proteins for methylation by recombinant NleE in vitro. The DNA encoding the indicated ZF regions of each protein was isolated by PCR and cloned into appropriate plasmid vectors, and the proteins were expressed individually and purified as GST- or His-fusion proteins in E. coli. Each purified protein was incubated under standard reaction conditions with recombinant NleE enzyme and 3H-SAM as described in Materials and Methods followed by gel electrophoresis and autoradiography. The relative ability of NleE to methylate each protein is indicated by the plus (high reactivity) or minus (no reactivity) signs relative to TAB2. Each finger protein encompassed the complete ZF region and included at least 2 amino acids N- and C-terminal to the Cys (or His) Zn2+ coordination residues. For the non-C4 ZF proteins, the class of ZF is indicated in parentheses. The amino acid sequence utilized in each construct and complete cloning details for each fusion protein are available upon request.(DOCX)  Click here for additional data file
Genes (11): YAF2, RBM10, ZRANB3, TAB2, TAF15, NPLOC4, FUS, TAB3, MDM4, RBM5, MDM2
